Source: Rummagene, which extracts columns of genes from supplementary tables. Genes are given as human symbols even where the study used another organism, and not in the table's order.

Genes (9): ADCY7, AKR1C2, BMP6, CYP19A1, FZD4, INSR, PTPN11, SYMPK, TSPOAP1
Column: aging-12-103602-s001..xlsx-Sheet1-Unnamed_1
Caption: FZD4, PTPN11, BZRAP1. Thus, a credible circLDLR-miRNA-mRNA ceRNA network was constructed (Figure 5 and **Supplementary Table 6**)

Paper: PMC7467373
